Paper: PMC6797973
Source: Rummagene, which extracts columns of genes from supplementary tables. Genes are given as human symbols even where the study used another organism, and not in the table's order.

Column: Supplementary_Data4.xlsx-3_4_6--1_2_5_different_gene-Supplementary_Table_S3_Gene_expression_in_patients_with_osteonecrosis_ON_and_osteoarthritis_OA
Caption: were performed using glbase (27) and additional; details are provided in Fig. S1 and **Table SIII**  Supporting Data
Genes (871): OTULINL, EXOC3L4, LGI4, BCL2A1, CD38, UCP2, GCH1, CD274, LRRC15, BIRC3, SHE, LGALS9, PLEK, H2AC13, SECTM1, P2RY6, SLC2A5, PLEKHA6, STAP1, CSF1R, CD86, PLA2G7, H3C10, PCDHA10, APOL4, GBP3, TYMP, NCF4, APOC1, DHX58, GBP1, MOXD1, PCDHA6, IGLL5, MBP, CYGB, CLEC2B, SERPINB2, CD33, F13A1, ALOX5AP, TLR3, CXCR6, MYO1F, CD79A, H2AC14, KCNA3, H2AC11, ARHGAP9, BATF, CD27, GZMB, PKP1, PRTG, CD36, CD34, CPA3, ADAP2, CHL1, CD163, PCDHA8, CP, ELMO1, FOXJ1, PTPRN2, GSTT1, TCIM, EIF1AY, ALDH1A2, SPTA1, PTPN6, LIPG, APOL1, FGD3, MRC1, C1QTNF2, HK3, RAB20, PTAFR, TYROBP, CPNE5, SOCS1, TIPE2, NRROS, CHIT1, OAS3, GABBR2, SNCA, CMPK2, DSP, SLC35E2B, PTGDS, HLA-DRB5, TNFSF12-TNFSF13, UBE2L6, STMN2, C19orf38, NR4A2, CD82, BARX1, CD4, PCSK1, IRF8, PCDH15, ARAP2, PRG2, PDGFB, SCG2, TNFRSF1B, SYNGR1, FCGR2B, GATM, INMT, ICAM2, CCL13, GNA15, GFRA2, KYNU, PSME1, DMKN, SLC16A10, ADORA2A, APOE, VAMP8, SOX18, SCARA5, CD40LG, SHISA2, TLR8, RGCC, C7, IL10RA, PLA2G4C, ARHGAP30, DUSP4, SAMHD1, RHOU, PDK4, GBP4, IFIT3, LRRN1, UTY, GPR84, CPVL, MX1, FCGR3A, GBP2, ABCG1, HPSE, PIK3CG, NUP210, CHI3L1, CD80, INPP5D, BTN3A2, TNFSF11, CHRDL1, BATF2, IGSF6, MOB3B, APOL2, TIPARP, RGS6, ARHGAP6, KCNK17, DHRS9, SLPI, SEMA3G, FABP3, IL33R, IFIT1, TAPBPL, CD300LG, IFNG, STXBP2, CHI3L2, FCRL2, LRP1B, ARHGAP29, SFTPB, THSD7B, GIMAP6, HCK, CD53, CHST8, OGN, CXCL10, PRF1, IFIT2, CXCL6, IL2RA, TMEM51, CTSL, ACY3, FCGR2A, PDE3B, SIT1, PNPLA3, SERPINA1, GBP5, GPC3, PDZD4, CCDC88C, HPGD, COXFA4L3, LCP2, CD52, KCNS2, PCDHAC1, IL32, SELPLG, LILRB1, RPS6KA1, SFRP2, ALOX5, OASL, CIMAP1B, FGD2, MAMDC2, PPBP, SERPING1, ADAM33, ETV7, KLHL6, FILIP1, CCR5, HLA-DQB1, CXCL3, LAX1, CD300C, IGFLR1, CCR1, MATK, HLA-DQA1, SFMBT2, KCNK3, COBL, LAT2, CD74, HS3ST1, SOD3, MMP7, MX2, FBXO6, CASP10, OPCML, CD3E, CRABP2, ACSL5, CCKAR, TNFRSF14, C1orf162, C2CD4B, GIMAP2, FLT3LG, DIO2, PDCD1, DLL4, CYTIP, COL15A1, SNCAIP, TRIM21, KDM5D, MGAT3, TNFRSF17, MS4A2, FLT1, TMEM176A, POU2AF1, CSF2RB, CXCL13, CDO1, RNASE1, S100A9, CORO1A, FCN3, CARD16, MMP13, MYBPH, TLDC2, AFAP1L2, FLG, PLA2G5, DOCK5, ABCA13, FLT4, H2BC17, LBP, HSD17B14, TCN2, CD6, PCDH10, RAMP3, HBA2, SIGLEC12, FREM1, SMPDL3B, CCN5, WDFY4, TEK, ADH1B, PTPRC, BNC1, S1PR4, KCNQ5, IL6, KRT34, CALHM6, SNX20, PRCD, PIK3AP1, ARHGAP25, DERL3, PCDHA7, HSD11B1, MFNG, GAL, HERC6, SIGLEC9, WARS1, H2AC4, EMILIN2, SIGLEC7, ADA2, PNMA8A, NDP, SPP1, TMC6, BTN3A3, ALDH1A1, CD300A, LRRTM4, MS4A4A, NKG7, TNFRSF13B, ASCL2, CAVIN2, CD40, CA2, FMOD, C1QB, MYO7A, STRA6, ABI3, ZBP1, CLEC5A, S100A4, GOLGA7B, WNT7B, SLC7A2, TNFSF10, GDNF, SDS, PLCG2, SIGLEC1, CADM3, ICOS, USP9Y, P2RY10, CLDN23, CD28, LILRA5, RCSD1, DACT1, PLAC8, L3MBTL4, TNFSF15, EDNRB, C1QC, PCDHA13, GIMAP8, IL15RA, ATP6V0D2, LYPD5, COL9A3, RGS1, AQP3, NFAM1, CTSH, CXCR4, AOC3, FAM20A, LILRB4, ITGAX, RNF157, LRRC25, CLEC14A, SFRP4, C5AR1, TMEM229B, GFI1, PF4, CD1D, SLC37A2, H3C6, BRD2, IL3, PLA1A, PIM2, SIGLEC10, BOC, AGT, CHRD, MSR1, ADGRD1, C11orf21, KCNK5, PTPN7, PCDHA4, NPL, AMIGO2, OAS2, H3C12, THEMIS2, HLA-B, PLVAP, ITGAL, MILR1, MPZ, NOD2, CCL4, MGP, MGAT5B, TM4SF19, PSME2, PLCB2, TMEM132C, PARM1, MYZAP, ZFY, DOK3, SQOR, RNASE6, CMKLR1, H4C6, LAIR1, PSTPIP1, PCDHA1, CD14, XIRP1, SLC19A3, F11R, IRAG2, SMTNL2, CIITA, FPR2, RSAD2, IRF4, DAPP1, DENND2D, CSF1, SOX6, TIMP4, RAB42, FERMT3, FBP1, APLNR, MMP25, ISG15, F3, SORL1, BATF3, ATP8B4, FRZB, RTP4, PCDHA2, DNASE1L3, CLIC2, GPRC5B, ANOS1, SFTPA2, PKNOX2, SLC6A12, RAI2, CTSS, COL10A1, HELZ2, SNX10, BCL6B, SFTPA1, GNA14, SCIMP, IL12RB1, RPS17, TIE1, PLA2G2D, RANBP17, S100A8, ADAP1, DDX3Y, RAB39A, ARL11, PCDHA11, FGR, CD3D, NTNG1, APOL3, SLCO4A1, CASP1, CXCL8, IL2RG, EPB41L3, P2RX7, DSG2, PDE1B, H2BC11, ISG20, TLR2, CPNE7, IFITM1, MCTP2, IKZF3, FCGR2C, ADAMTS4, SPOCK2, HBB, GZMA, TNFRSF4, RNASE2, CH25H, MMP12, DOCK8, FGL2, TMEM144, TMEM158, SLAMF7, LMO2, EPB41L4B, GRAP, TREM2, HFE, ZMYND15, DIRAS3, TIGIT, PECAM1, PCDHA9, CTSG, BDKRB2, ST8SIA4, DEPP1, LYL1, MEGF10, LILRA6, HP, L1CAM, BST2, CD19, RAB11FIP4, CISH, RIPOR2, LILRB5, NR4A3, OSCAR, RPS4Y1, CCRL2, NUGGC, TENM3, EPHA5, KIF19, JSRP1, LY6E, RBM47, CD163L1, ARC, RTN4RL1, CLCA2, TLR1, IGFBPL1, PIK3R5, FRMD4B, SLAMF1, ARHGAP4, CRHBP, FRAS1, CX3CL1, CXCL9, C1QA, ALPK2, ANKRD65, ESAM, CLDN5, LCNL1, IGSF11, KRTAP2-3, EFNA5, SLC14A1, IL1RN, PARP12, RHEBL1, TNFRSF18, PSMB10, SLC15A3, H2AC16, CD177, TMEM176B, ALX4, IGSF21, MLKL, IFI6, HAVCR2, BLNK, HLA-DRB1, ITK, PPP1R16B, STX11, ADAM8, CD180, ZC3H12A, S1PR3, CD247, SLC47A1, RGS20, TFEC, PRKCB, SOD2, MLC1, CST7, CLEC4A, MTUS1, TSPAN33, SP140, DEF6, CYBB, KIAA1755, SPN, SAMSN1, LCP1, WNT4, PRRT2, AIM2, TRPM2, TBC1D30, CCR2, KIF21B, FAM167B, TAGAP, TDRD9, COL11A1, CD209, GIMAP5, MZB1, ZBTB7C, CD48, CCL7, PODN, MEI1, CTSC, CD79B, CXCL11, NIM1K, NCF2, LIPA, RHOH, H4C9, PTPRE, SELL, C2CD4A, GADD45G, LILRB2, CCL5, CD24, SAMD9L, FYB1, ST14, NMUR1, MYO1G, HDC, CD83, SLC16A6, SASH3, BTK, ACER2, TPSB2, IFI35, PRDM1, HS3ST2, IRF1, LAPTM5, ICAM1, DCSTAMP, C3AR1, APOL6, EFNA1, OAS1, CCL2, CSF3R, SCO2, ADGRE2, SLCO2B1, COLEC12, ACSM5, PHACTR1, IDO1, CD300LF, RBP7, FOLR2, SMOC2, PCDH17, GPRIN3, TRIM27, PLAAT4, WNT10A, VSIG4, ZSCAN23, SCGB1A1, ANKRD22, BMP5, MERTK, RASSF5, TMTC2, OLFM1, SBSN, PLPP4, CLC, PMAIP1, ALDH1A3, GIMAP1-GIMAP5, ASPA, KCNJ5, SLC7A7, MS4A7, GPR65, MNDA, SLC40A1, DDX60, TMSB4Y, TMEM130, MPEG1, IFI30, PCDHA12, PTGER1, LAP3, SLC5A12, IQGAP2, VMO1, MS4A6A, TNFSF13B, NCKAP1L, H3C3, FCGR1A, PLP1, SSTR2, FCER1G, CD84, PKDCC, ASB2, ISM1, SFTPC, ZBED2, AOAH, MGAT4A, SLAMF8, FABP4, ITGB7, GLDN, TPSAB1, COL28A1, GM2A, TPRG1, SPRY1, GBP7, TNFSF13, APOB, LYPD6B, TENT5C, FPR3, PCDH7, NES, IFIH1, MARCO, CXCL16, RENBP, NAMPT, MEFV, GSTM5, GIMAP7, LY75, A2M, IL15, PLIN4, OSM, H2BC3, TBX21, RAB3B, NR1H3, NLGN4Y, MYOCD, CSF2, TF, SPON1, GIMAP1, UNC13D, PDE2A, PARP14, PIGR, JCHAIN, PTPRO, SUCNR1, FFAR2, IBSP, SIGLEC11, PRR29, PLIN1, BPIFB1, C1orf226, HSH2D, CYP27C1, BTG2, ARHGAP15, OVOL1, EGFL6, DOK2, B3GNT7, ITGA8, RASD1, ITM2A, AQP9, INHBE, PCDHA3, ITGAM, ICOSLG, GSTT2, DUSP5, P2RY13, AQP1, LILRB3, HMCN1, PILRA, TRIM47, PLCB4, TC2N, PCDHA5, CCL3, CCL18, LCK, CPXM1, H2BC26, GIMAP4, PCDHAC2, SYK, ZNF366, RASAL3, CCL8, USP18, ABCA9, VAV1, SPI1, CDH5, CYTL1, IRF5, GDF10, KCTD14, BPIFB4, TMC8, ERAP2, EAF2, FGF5, FCRL5, BIN2, IKZF1, TMEM140, ACP5, CXCL2, CR1, CYTH4, GNLY, IL2RB, LPL, SLA, CLEC7A, CD2

Column: Supplementary_Data3.xlsx-Table_S2-Supplementary_Table_S2_Predicted_targets_of_miR-186-5p_by_TargetScan_version_7_2
Caption: the 3′UTR of CXCL13 mRNA was a potential target of miR-186-5p (Fig. 2A and **Table SII**)  Supporting Data
Genes (936): TENT4B, FAM13A, NOG, SUCLA2, RSU1, THEMIS, DARS1, REL, KPNA6, HEMK1, GDF6, EPC1, ENPEP, PRKAA2, MAP3K2, BLTP3B, KNDC1, SLITRK4, RRAGD, IGF1, GTF3C2, UBE2B, CHSY3, TRIP4, ADGRG7, TPRG1, CREBRF, ZNF281, WNT4, PDGFC, NDFIP2, SENP6, FHL5, STAG2, ARMH4, GLP2R, ZNF385A, RPS6KB1, ATP6V0E1, GFRA1, ARMC10, AFF1, LYSET, AOPEP, SESN3, HIF1A, TERF2, NMT1, FAM114A2, ABI2, BLMH, PBX1, PDGFA, DNAJC8, RAB4A, HNMT, KCTD16, FOXN2, SHANK2, KCNJ15, PHC1, PTH, PTCHD1, RNF217, WNK3, ZNF449, DIRAS2, FZD3, DENND5B, QKI, KHDRBS3, SMPD3, TLN1, MPLKIP, CALB1, PID1, GLRX2, SYT10, HELZ, AKT3, SENP7, VPS26B, VPS53, C2orf69, ANKRD12, CDR2L, NCKAP5, EIF2S2, CCDC186, SMLR1, PSMD12, PCDH17, SLC30A7, ANKRD28, HNRNPR, CDKN1B, DCP1A, MFAP3L, GCC2, FBXO48, SERINC3, SRPK1, RGPD4, FOXD1, POLH, METTL21A, SMNDC1, IRS1, SEM1, IGF1R, CAB39L, NHLRC2, NCBP3, SLC23A2, SLC35D1, KLHL11, ATP6V1C2, SGMS2, ZBTB10, PCDHA11, SCN9A, TMOD1, BPTF, FAM124B, PHF21A, KLF12, BCL11B, MTCL3, LCOR, RAB21, SSBP3, SKIC3, PIAS2, PIK3CA, MACC1, ACSM2A, MAFG, SPAST, PCDHA7, SLC10A6, CCDC144A, OTULINL, CDC73, EIF1AX, BICD2, DSN1, MOB1A, LRP12, PLEK, MAPK6, KIAA1328, SRSF10, DUT, NKAP, CUL3, EIF4E, QTMAN, SLC22A23, AK3, ZC3H18, PDP2, CGNL1, PAPPA2, KBTBD7, CCNDBP1, EIF3A, CDC42BPA, WIPI2, GNAZ, RILPL1, HNRNPC, ZDBF2, PXDC1, POC1B-GALNT4, IGSF3, NUP155, DOCK3, SMAD6, HAS2, SORT1, TTPA, SMC3, SMARCA5, TOP2B, CAST, SATB1, TMED8, DNAJC27, UBAC1, CELF1, INO80D, TRAF7, MYT1, CHIC1, LIN7A, MORC2, ERCC6L, BET1, CHRM3, BTBD3, SEC31B, NSG2, PIGV, SSH1, KLHL24, TMED2, SRGAP2, FAM120A, PIGF, LETMD1, FAR1, PHIP, SUMO2, TMTC1, CADPS, PAN3, DDR2, KCNB1, NADK2, RPS15A, SACK1B, ARHGAP42, FICD, SYCP1, TOB1, TIPARP, KRT77, GPCPD1, TICAM2, GYPA, KIAA0408, ZC3H6, G2E3, PLEKHA3, RAD23B, PPM1B, GPR183, MIER1, NRG2, GPR65, ARHGAP26, TSPYL1, RAPGEF4, CSNK2A1, MAPKAPK5, VGLL3, SYAP1, KAZN, PARG, RBMX2, CPEB2, RNF216, CNOT7, DSTN, COBLL1, ACSM2B, CXXC5, KDELR2, DNAJB4, SH3PXD2A, NUP35, MMAA, EDA, LUC7L2, NUCKS1, LAMTOR5, GCLM, CYB5R4, AKAP1, SCAF8, HCN1, SYT6, FAM117B, ARAP2, AKIRIN1, LIN7C, NDRG3, TXNIP, CRAMP1, BMPR2, KCMF1, RNF125, FNDC3A, MAP4K3, NEDD4, TCF21, LGALS8, CASP9, CNTN5, NUS1, CAMLG, PARD3B, MAN1A2, RORC, PTS, SEC62, ACTR3, BNC2, PDK3, SLF2, NAA35, CDC5L, EIF5B, TMF1, BMP5, ATXN7L3B, EIF4E3, PTPN11, SP4, IRF8, PDE4D, CYCS, EMP2, ARIH1, ATP9A, SP3, CREG2, CADM1, VPS37A, TENM1, CPD, LARP4B, DKK1, CAVIN4, DCAF10, PDS5B, BMP2K, ICMT, ZFP36L1, XIAP, C1QTNF3, USF2, MTSS2, CYLD, TMED7, NCBP2, SLC39A14, EXT2, EHF, FAM168A, ELF1, ANTXR2, FRMD4A, BSND, HYCC2, CXCL13, LVRN, POFUT2, SLC26A4, RORB, KLB, ZC3H11A, ZFYVE16, TFDP2, CPEB3, SYTL3, SYT7, KLF7, APBB2, PSME3, AFG3L2, ARIH2, MOSPD1, SESTD1, STK17B, ZNF81, ONECUT2, FUT8, ZCCHC4, SPTSSA, FHIP2A, ZDHHC13, GLIPR1, RFC1, BBIP1, PTCD1, PAK5, CDKN2AIP, TMBIM6, PDE10A, PDCD6IP, SLC22A15, KMT5A, NEGR1, ACSBG1, OSER1, OTUD4, RHBDF2, FOXK1, SNX18, TIGD7, ZNF644, TMED4, PGM3, SOX11, JMY, BACH1, CADM2, ZKSCAN3, NXPH1, RELCH, EIF2D, SRSF9, PABPC1, FRMD4B, GRIA2, ASXL3, MYT1L, PCDHA10, PRDX6, SMAD2, PRPF40A, LRRTM3, MTF1, NASP, ARFGEF1, CTDSPL2, TBCEL, TMEM184A, RSRC2, PTGES3, PPTC7, CLK4, CASK, NRL, PCDHA5, ARK2N, RIMS2, MOSMO, JAG2, RSBN1L, ZNF608, GMFB, BMPR1A, SCOC, UBR2, DUSP7, MDGA1, SLC5A12, ANK3, HOXB2, METTL24, RNF11, MPP3, PALD1, LMO3, ELAPOR2, SEPTIN7, MASTL, KPNA1, TMEM132B, AZIN1, OCLN, FNDC3B, HERPUD2, LOX, PCDHA2, ING2, ST13, LRATD1, NIT2, CHMP4C, RIMOC1, RNF181, PSMD5, MAPK1IP1L, KRR1, PAK3, VEZT, THRB, MBLAC2, ATP5MC3, ROCK1, EIF2B2, CCDC30, SLC16A10, MAML2, SAMD12, NARS1, STON2, LPGAT1, ELP2, PLXDC2, MAP7, OXSR1, EIF5, TMEM35A, DPP9, TMEM242, INTS2, FTO, CCDC171, RDH10, IL2, GABRA4, IFT74, LMBR1, TMEM170B, WDR44, ACVR2B, RNF170, GINM1, EP300, WWC3, CA1, SPRYD3, SUZ12, AGFG1, ZDHHC23, RGPD6, EPN2, VXN, RBM38, EXD1, TMEM184C, CMC1, IGSF11, RAD18, ATAD2, GK5, AFTPH, PPP1CC, HNRNPU, SLC9B2, CCDC80, ZNF706, RB1CC1, ALG11, CCZ1B, ODF2L, FBXO47, RAB6A, PCDHAC2, SNAP25, HMGN5, CILK1, PDS5A, TOMM6, NOL4L, AGO3, RIOK3, FAM161A, ZFAND3, ZIC5, BAZ2B, RAB3IP, MDFIC, TMEM168, NYAP2, ARMC8, ZBTB8A, RGS22, LDHAL6A, CA5B, TRAPPC8, FECH, NFAT5, CHERP, CLPX, CDK5R1, KLHL31, GPR85, SALL1, SPTLC2, ACAP2, PCDHA4, SMIM15, VSIG10, SPPL2A, LRRC10B, BTRC, CCNT2, TFAP2B, DHX9, ATP1A2, AFG2A, XPOT, FAM229B, ITGA6, PSD3, FOXK2, GPR37, GOSR1, WIPF2, AGPAT5, PARVA, CDK14, PCDHA6, UHMK1, SEC63, ATP5MF-PTCD1, FGF5, MIP, XRCC5, GID4, CHD9, SGPP2, HUNK, STOX2, NCOA4, MTMR3, NR5A2, DAZAP2, MAP2, PGGT1B, PPP1R12A, C21orf91, OCIAD2, ELK4, PIK3R3, FUT9, ATP2B4, RBFOX1, ARPC2, DMD, TMEM236, DDX3X, IGSF10, DHX40, CEP57, CEP41, TMCO1, EPC2, SAMD8, GARRE1, PTAR1, NUDCD2, DLC1, MON2, LMAN1, SMIM12, PPP1R15B, BDH2, OSBPL8, ZNF831, PDE12, ZNF710, SKP1, TMED7-TICAM2, CENPK, HPSE, PDE3A, EED, ASAP3, TRPC1, CREB3L2, SHOC2, MAPK1, MEX3A, UGGT1, UBE2K, NPR3, TMEM151B, TTBK2, MORC1, ZBTB21, APTX, DEK, RPS6KA3, CABS1, AP5M1, NDN, DYNLL2, EFEMP1, OSBPL3, ZNF592, NLE1, PTEN, LAMP2, NUP37, GPATCH2L, S100PBP, CISD1, RPA3, CDC50B, PCDHA13, BZW1, PRKCA, DDX52, CNTNAP1, VCF1, FGF7, ZCCHC24, TULP4, MIB1, SLAMF6, FAM216A, ANO2, FASTKD2, ZNF70, BCAT1, C4orf46, PANX1, RAB29, DYNLRB1, HNRNPA0, USP37, YIPF6, CACNG2, SLC16A9, FAM193B, ABRAXAS2, UBE2W, RUNX1T1, PKNOX1, GPR12, PCDHA8, LHFPL2, ZNF652, INVS, TNIK, FIGN, SULT1C2, BCL2L11, SPRYD7, NECAB1, SMIM8, PDCD10, SRPK2, MCFD2, KDM7A, TLR3, RBM26, HOOK3, SLC17A8, HMGB1, DCLRE1C, PPP1R12B, GFPT1, EAF1, C6orf62, BAHD1, CLSTN2, DIXDC1, KIF3A, AIDA, DDX42, MRPS10, CDC42, CNKSR3, YAF2, PAX5, YY1, PDCD4, ARHGAP22, JAG1, MSRB3, DUS3L, SH3RF1, CLVS2, LHX4, CTNS, TGFBR2, B3GAT2, ELOVL6, MITF, RAB11A, HOOK1, ARCN1, FGF2, ERI2, CDK6, MBD2, RBFOX2, FXR1, PUM2, NIPSNAP3B, SCN2A, MBD5, CHURC1, UNC45B, TEAD1, RAB2A, UBXN7, SAMD4A, IRX2, CCND2, IPO5, UBQLN2, SNAPC3, TTC13, SETD9, SRI, RSPH10B2, SYT11, GNAI1, MME, ATG7, ZBTB34, NSD1, ZBTB20, SNX27, GRIN2B, NKX2-1, TRHDE, WNT7A, TDRD15, RSPH10B, RPRD2, BRINP2, MYPN, PSPH, SNX30, SREK1, ATL1, DGKH, DHODH, DTD2, GIPC2, GCNT4, STRN, COL6A6, UBE2Q2, NR4A2, PEG3, CLDN1, PCDHA9, TPR, PEG10, ALG14, PSPC1, AGPS, PSMD11, SBNO1, ZFP36L2, BTF3, NAA40, CKAP4, UBR3, TMEM218, LAMP1, PDE3B, PCDHAC1, UPF1, PCSK1, IDS, ASB7, TMEM167A, MFSD6, PLPPR4, SLC35A3, KLHL23, KMT5B, PAQR3, MEX3B, RAB11B, CCNF, MTMR6, SPSB1, ADCY5, ABCC1, FAM241A, VAPB, MTDH, ZBTB7A, JPH3, FKBP14, MCTP1, JCAD, PURB, MEIOC, ERI1, BRWD3, NHSL3, ZCCHC14, ABCC2, TRIM67, TERF1, CNTNAP2, RAB41, TFAP2A, ZBTB8B, RAD54L2, CREBBP, ARHGAP5, KCNK13, WAC, HYCC1, GTF2A2, GRIN3A, PCDHA3, PYGO1, SDC2, BTD, MLLT3, GJA3, CHST2, NDUFB9, SEC61A1, ZZZ3, SNRNP48, PMEPA1, PCDHA1, CISD2, SNX2, DSPP, IMPG2, WTIP, INSM1, SHPRH, CNTN4, PHLDA3, AKAP5, TNKS2, PCDHA12, NBEAL1, SIPA1L3, UBE2R2, LNPEP, TUT4, MXI1, SMURF2, BCAR3, TBC1D12, FMC1-LUC7L2, HNRNPUL2, PPIP5K2, MMAB, OTUD6A, CELF3, SCD, ATXN7, TRPM7, ZBTB39, CHSY1, RBM7, FAM204A, TSC22D2, NAA15, TMEM183A, ANO6, ATP8A2, SLC30A8, KIAA1614, SERAC1, MXD1
